Paper: PMC12735279
Source: Rummagene, which extracts columns of genes from supplementary tables. Genes are given as human symbols even where the study used another organism, and not in the table's order.

Column: medsci-13-00282.nxml-Table_2-Gene
Genes (26): ABO APOH CYP4V2 F11 F2 F5 FGG GP6 HIVEP1 KNG1 MTHFR MTOR NOS3 PDIA3 PPP1R3B PROC PROS1 SERPINC1 SERPINE1 SYK TGFB2 THBD TSPAN15 VWF XXYLT1 ZFPM1
